Source: Rummagene, which extracts columns of genes from supplementary tables. Genes are given as human symbols even where the study used another organism, and not in the table's order.

Genes (5): CD4, CD8A, CCR7, IL2, CD28
Column: 41598_2017_Article_1024.nxml--Target
Caption: PBMCs were either unstimulated or stimulated overnight with phytohaemagglutinin (PHA; 2 µg/mL) + ionomycin (**1**)  Antibody panel for PBMC stainingIFN-γCCR7CD3CD45RACD28Live/DeadIL-2CD8CD4

Paper: PMC5430877
